Source: Rummagene, which extracts columns of genes from supplementary tables. Genes are given as human symbols even where the study used another organism, and not in the table's order.

Genes (10): COG3, COG2, BTAF1, COG4, COG1, MC5R, COG5, HSPA9, COG6, MC3R
Column: 10.1177_23821205231184042.pdf-9-NO

Paper: PMC10331205
